Paper: PMC11709109
Gene lists read by software from the paper's tables and supplementary files (Rummagene). Names were converted to human gene symbols, whatever the organism studied; row order is not kept.

Column: ACEL-24-e14336-s001.pdf-12-Common
Genes (24): MMP2, LPAR2, ITGAV, CTSG, GSK3A, ITGB3, MERTK, PYGL, PDE4D, NEK2, MMP12, CPB1, CMA1, MMP13, CPT1B, MMP8, GRM2, CPT2, MMP9, AKR1C3, HCAR2, MMP14, MMP3, SCN10A

Column: ACEL-24-e14336-s001.pdf-13-ITGB7
Genes (22): SLC16A1, PLA2G10, ITGA4, CPB2, PLA2G5, PLA2G2F, ADAM17, STS, EPHX2, ACE, HSD11B1, PLA2G2D, RPA1, EGFR, PLA2G2E, ALOX5, TBXA2R, HSD11B2, PTGS2, ALOX5AP, PTPN1, PLA2G1B

Column: ACEL-24-e14336-s001.pdf-14-Common
Genes (23): CTSV, ITGAL, RHOA, PPARD, PIK3CA, CCKBR, NR1H4, RARG, SRD5A2, PIK3CB, SLC16A3, IGF1R, PIN1, ITGB2, ABAT, RXRA, ICAM1, FFAR1, MME, CREBBP, P2RY1, MAPK1, MMP1

Column: ACEL-24-e14336-s001.pdf-15-Common
Genes (5): GPR35, RXRB, PTGER3, RXRG, PTPRF
